Paper: PMC8649869 (part 3 of 4)
Gene lists read by software from the paper's tables and supplementary files (Rummagene). Names were converted to human gene symbols, whatever the organism studied; row order is not kept.

Column: EMMM-13-e14351-s008.xlsx-Depleted_barcodes_in_IR_CR-IR_Gene; EMMM-13-e14351-s008.xlsx-Depleted_barcodes_in_IR_CR-IR_Gene_1; EMMM-13-e14351-s008.xlsx-Depleted_barcodes_in_IR_CR-IR_Gene_2
Caption: Sorafenib resistance, and a total of 1,072 genes were identified (Appendix Fig S1E; Dataset **[Link]**)  Dataset EV2  Click here for additional data file
Genes (2487): DUSP7 MMP17 CLEC4A ASIC2 IL12RB1 CCNB3 CDKN2B HOGA1 SDK2 SLC35C1 SIGLEC12 UQCRQ RPE65 GLOD4 IAH1 TATDN3 POLR2A PDE8B ATP6V1H CAMK2B SMPD1 AVL9 PTTG1IP LPGAT1 L1CAM SCYL2 CDH11 CCNG1 GK2 HLA-DQB1 AOC3 BRD10 SLC60A1 PLA2G4B RTN4RL1 TAP2 ECSIT SLC5A12 AKAP5 LRTOMT ACVR2A PAQR8 ALG9 SLC5A4 AASDHPPT LPAR2 CYP19A1 OR5H14 EMP3 DRD4 MVD SLC7A1 MADD ALG10B CLDND2 TMEM254 OCA2 CMTM2 NDUFV2 HSCB CA7 BTN3A3 RAET1E CAMKV LILRB5 SLC12A5 SLC2A12 TLR4 BLK CNTNAP4 CHST5 DHRS13 CALCA TST IQGAP1 SRPK2 PKIA ABHD3 KIDINS220 CYB561A3 OGFOD1 ACADL FCGRT ADAM33 SLC25A35 VNN1 PDE11A TNKS2 BMPR1A DSE TENM1 GAL3ST2 PDE4C CASD1 PHRF1 TRPV4 SLC22A5 WNT5A SLC35E3 SLC9A7 ATP10B ALDH3A2 STAB1 TSSK4 RAP2B CA4 NPR2 IL22RA1 SLC5A7 RDH16 B3GALT6 CAMK2N2 RPL30 ATP5F1C HADHB DLG4 MBD5 NIPAL3 TFB1M AGPAT2 ABCC11 P2RX7 GLB1L2 NUDT17 COXFA4 ITGAE CSF2RB MAOA HMOX1 RAPGEF1 SPRY2 DCXR CD70 MRPL49 ATP5MC1 LIPT2 DLAT AGTR2 NDUFS5 GLRX GPR107 NME2 NINJ1 SCN4B MRPS35 MED14 TLR6 SDC3 ROPN1L ATP5F1A NDUFS2 ALDH3B2 MMP24 LARGE1 AIG1 NPHS1 NR2F2 HYAL1 NMRK1 GRK6 ADAM2 NECTIN3 NUDT21 PARD3 TRMT11 CLIC5 EDEM1 NEO1 BCL2 CR2 TPH2 KCTD15 MUCL3 SCNN1D NAA10 G6PC3 PIPOX CDC42BPB CAT CHST6 SLC15A3 SLC16A6 MOCOS MUC1 KRAS CDK20 DOK7 PDGFA AKR7A2 VAMP7 CLEC4G FCMR ABCD1 SIRT1 MICU2 TARBP2 SLC18A2 TRPM4 IRAK4 DVL1 ALG8 NDUFV3 HLA-DQA1 TKT PIGG PRDX5 SNX6 TENM2 TRAF4 SULF2 JARID2 PTCH2 GCNT1 TRIM33 RGS4 EPHA2 DRAM2 TNFRSF13C LYVE1 UCP3 EDF1 ZGPAT VLDLR PRDM10 APOBEC1 COPB2 GRHPR DSC3 SPHKAP CDK8 B3GNT8 MPHOSPH8 LMBRD2 BCR MCAT MAPK9 OGDH SLC2A10 LTA4H TADA2A GLYATL2 CSKMT GRK4 MAMDC4 SLC4A7 CEPT1 CATSPERB H6PD MYORG GYG1 GALNT18 PIK3C2B MRPL30 ZAP70 INPP5A SLC39A5 UGGT2 GUCY1A1 PLCXD3 PCDH15 KCNJ16 AHCYL2 KIR3DL1 KDM6B ADHFE1 TP53 FRRS1 RPRM COXFA4L2 SYNGR1 LAIR1 ROMO1 THTPA CNIH3 ENPP7 OPALIN AMER1 LHFPL2 SLC25A12 GLYATL1 MAPKAPK5 C5orf15 PSTK HASPIN NAGK DCHS1 GLYR1 ECHDC2 PRELID1 AVP CPD SLC6A16 TRPM5 BORCS7 OCIAD1 CLCN6 FGFR4 GALC HTR2A MBOAT4 B4GALT7 ACSM2B KCNC2 MYADM IFITM2 TSPAN31 KMT2C PLA1A RPS6KA4 GBA3 ICAM2 COL25A1 METTL5 GUCY1A2 ANKRD54 DISP3 TOMM7 CDH5 TBCK KCNS1 BLOC1S1 CDK18 ACBD6 CD3D MPST SLC4A2 PAN3 PARP8 ITGB4 MUC4 FLT1 OR5K3 C1GALT1C1 NEK6 NLN PDK2 ACACB GPD2 AQP10 PLP2 VAV3 LRTM2 ECHDC1 CYP46A1 ATP1B1 ATP1A1 ITGAX NFS1 BRWD1 TRIO TSPAN8 IL20RB SLC26A4 SUZ12 RELL1 MALL PIK3C2G PSMC4 CHST9 GLB1L DPF1 NDUFS8 CSF2RA DUSP4 BLVRA KAT2A SLC27A5 TCN1 NEK10 ADIPOQ GJD4 KDM5A PCYT2 RHOT2 KCNN2 SLCO1B1 HCK PIP4K2B PRELID2 ATP6V1B2 NUDT13 DMAC2 CLN8 NSDHL S1PR3 GLRA1 ILDR1 GLUD1 PRPSAP1 NDUFA8 RET SEMA6D POLR2G ASH1L LMNA ABO SPRY1 METTL17 ELOVL3 CD86 SLC2A2 CNIH1 AADACL3 LCMT2 NIT2 ADCK5 HS3ST1 ASRGL1 UBA7 AKR7A3 FSIP2 GGPS1 ALS2 NUDT18 ATP13A4 SCN4A CASP3 ARSH MOB1B RUVBL2 DAO SOD2 LACTB KCNN4 HCN1 TSBP1 LYRM2 GFOD1 SLC16A9 GLOD5 CDON UQCRC2 PTPRT GRIN2B CACNA2D2 CACNA1B XYLT2 ALK HAT1 CBX5 SLC25A40 CEACAM18 LIAS MRPL28 CAV2 UAP1 KCTD18 RNF180 NT5E TNFRSF1A XPNPEP2 SKP2 SLC25A14 UBB MTCH1 ABCC3 HEXD PPA1 PON2 NDUFAF4 TCIRG1 THY1 CEACAM20 MRPL55 PSMB2 KCNN3 ACYP2 ABCD4 ADAM32 ST6GALNAC2 MTFMT ADAM20 PARP1 PIM1 HLCS HSD11B2 C8orf34 JADE2 MEGF10 SATL1 PLPPR3 KCTD19 STK16 BOC DGKG PGLYRP4 IRS1 DVL2 GSTO1 LY6E LSS OGDHL PCBD2 AKAP6 MAP2K6 PRKAG1 UQCR10 FAM162A KCNE2 TIMCC SYT14 SLC22A25 CHD1L CSNK1D BCAT2 NPTN SCN2B GAA SHH GAP43 MUSK DDX28 ELP1 ENPP1 SLC35A1 MFSD11 RIOK1 PCDH1 PPIP5K2 COX10 GSK3A SGSH RSF1 GSTA1 RAD54L2 EPHA3 NME7 GALNS ATP6V1E2 MBTPS2 B3GALNT1 KIR2DS2 MSRB2 SLC34A2 PRKAR2B UGT1A8 COX14 RHCE PIGQ TECRL HEPACAM2 ATP4A PCYT1A PLXNB1 UMPS NCOA1 IDS CAMK1G PADI1 TSSK6 TRMT2B RAD50 LRRC4 MTERF1 EPGN METTL14 ATP6V0A4 GCLC CRB3 TRPM1 ZMYND8 EFHD1 BCAM TRMT61A PDIK1L SCN9A MSH6 GGT1 ING4 IL4R HSPE1 CACNA1F ELOVL1 MAPK1 CUL7 USH2A SLC12A1 SLC1A5 SLC6A17 FDXACB1 IGF2R FYN FCER2 AGPAT5 IKBKE CLIC6 MAT2B SLC20A2 EGFR P3H3 CLEC12B CDH24 MINPP1 SLC22A2 SMYD5 PDE4A PRRG2 PIK3CB DYRK4 NME8 ILK CD180 NANS NFU1 HACD3 MCUR1 ENTPD5 ATP6V1G3 PACSIN2 MPV17L2 DCBLD1 PARK7 ADAM21 ACOT7 KIR3DL2 PPIP5K1 CTNS RMDN3 TNFSF11 PSEN2 TET2 NDUFB2 TRPA1 PRSS8 TIE1 SLC30A6 UBC SLC6A12 GRK3 CCDC136 JTB STK3 HLA-E CHCHD3 ADAM7 LDHAL6B MERTK PTPRA WWTR1 ROBO1 NAE1 POFUT3 HKDC1 OMG TRPM3 NCAM2 MOXD1 KDM6A SLC46A3 PAH ETNPPL ALDOA CYP51A1 CYC1 GRXCR1 KIR2DL3 GLT1D1 SLC30A4 TGFB3 TTYH1 CEACAM7 METTL2B OXA1L EPHB3 ODAD2 PHF5A HSPA9 MPP3 ABHD13 MICAL1 MPL NKAIN4 COQ3 GALK2 COQ7 B4GALT2 APOE SRPK3 TRIB2 SLC31A1 EMC2 FITM2 GUK1 MGAT4B SOCS1 SULT1B1 AKR1B10 SCLY SLC16A14 SPRY4 SETD3 CABLES2 TDG SLC67A2 GTF2H1 CD63 INPP1 CNTNAP1 CACNA2D3 ANKRD26 AKAP8 FDPS EDN3 OXCT2 LIPA P2RX2 IL1RAPL2 CDH6 ACADS SERHL2 FAAH OR6C74 EDAR RAF1 MATK TNK1 GNS DHPS ROCK1 PRKCE RPS6KB1 STK32B EPHB4 IDO1 PTPRB MYLK4 PTPRF FMO1 MAP4K1 LDLRAD1 ABCD2 EIF2AK2 EPHA5 PTPRN2 CLEC5A MYOF SLC2A13 CDK11A LATS2 TPH1 PAK6 SLC39A7 NOMO2 PHKA1 IFITM3 RRM2B HYAL3 PDHB POMT1 PSMA6 MGAT4A FGF10 PROM1 METTL4 ABL2 GABRB3 APOBEC3B PLK2 ENO3 NSD2 SHISA4 NEDD4 RYK DYSF NT5C2 SCARA5 LDLR ABCB1 TSPAN7 MMUT CNIH4 SLC25A48 CYP2J2 MAPK8IP1 APOBEC4 SV2C ELOVL7 CHST13 ERBB2 CHST4 CACNG1 MARS2 LILRA2 ING1 UPB1 AMY2B GCKR OR10A2 PRMT7 LYZL6 CLDN16 HTR3D SND1 FIS1 ALKBH2 PILRB SETD7 TYRP1 IDI2 AKR7L OXSM TNFRSF11A SLC30A3 ECE1 SLC49A3 MTA2 NDUFAF3 CCNT1 CLDN14 NPTXR CD2 KDM2A GCK RBL2 SRD5A3 P4HA1 CCNA1 IL12B ZBTB17 PCDH9 MS4A1 MMP15 ROCK2 NDUFA1 HPSE2 TMC1 NAA35 HEMK2 NRG2 SFXN2 PLPP5 TLR10 PFKFB1 PSMB4 AMDHD1 MTA3 AGER TWF1 SLC1A1 DPYD STK39 PADI6 PON3 CAMK1 IK TNFRSF10A PHF7 CCNE2 CD34 HDDC2 GJB1 DSG2 DNAJC11 CCNL2 DHRS4 NDUFA10 SEMA4A VSIR SPAG9 AURKB PRKRA MUTYH GNG3 ASNS DMAP1 IL1RAPL1 TMPRSS12 CD69 GRPEL1 PCYOX1L JAK1 PDHX HPGDS NPSR1 CLDN2 PDE7B POLR2D CSF1R KCNH7 MANBA NACA SRCAP CKLF NIPSNAP2 PSMB6 IPMK NUDT15 PSMA1 CMTM1 PLAAT3 MAN2B1 HS3ST3A1 MAVS PDE6B SMPDL3B MLLT1 HSD17B4 SOAT2 CDK6 TOMM34 KIR2DL2 EFNB3 PPP2R1A ITLN1 CYP4X1 PIK3R2 PFKL SECISBP2 NTRK1 ABCF1 SYT13 PRKCA NDUFB1 PHGDH DGAT1 GBA1 SLCO6A1 CAD DPY30 CDC42BPG RPS6KA6 MR1 CHD1 MEP1B EFNB1 SLC6A3 ARMCX6 PCCA KCNE3 SPAM1 FASTKD2 GALK1 APH1B KCNQ1 CNTN2 AZIN1 CYP2F1 XK NDUFB8 P2RX3 ARSF KCNMB3 MPZL2 RAB11B MAOB TMEM186 FBL ENPP6 SETD1A ADK LMTK1 HSD3B2 MRPL42 STK36 PIGC FCGR2A SLC25A5 HUWE1 TRDMT1 ANPEP PRKD3 SLC38A3 IL17RE CPS1 GSTO2 ULK2 SRM ACSM2A HDAC3 TSPO ORAI1 ABCA8 PPCS CHP1 CYP4F11 CLP1 BUB1 GAK RPS6KA2 NDUFA11 SRD5A2 GLT8D1 LCAT GNPAT CLEC4F CBS KCNJ8 OPA3 IGFBP1 FCRL4 CEACAM8 APOA5 HLA-C SLC25A36 SLC25A51 TNFRSF18 CSNK1G1 AKT1S1 ULK3 EBPL PYGM KCNQ3 MAPK8 CRYM GPHRA NKAIN3 PLOD3 ENDOG GJB7 IHH C5AR1 KCNK16 DUSP1 SLC5A2 KLRB1 GRK5 CYP2W1 KCNA4 PDCD4 PTCHD1 CSMD1 PDPN RHOT1 NUP210L ATP6AP2 ALPL CD163L1 MMADHC RHBDD1 HPN MGLL LMTK3 HYI BDKRB2 CAV1 DRD2 GPER1 LDHA ABCB7 NDUFA6 PAM16 NINJ2 ABCB5 STEAP2 ATP5MF LRP6 EIF2S1 HERC2 UGT2B4 CLPP CACNB1 CPE AIRE NRSN2 LILRB1 NF1 F11R BCL10 PRDX3 ABCB9 S1PR2 PCDH18 ATP6AP1 COQ6 PLA2G3 NETO2 NOTCH4 BTNL3 CHST15 EPHA4 GMFG MRPL10 TH JPH3 ENHO LOC102724197 UBR7 SLC30A2 DUSP2 GABRG3 HACD2 CYP21A2 DNMT1 OGT MST1R STARD4 GLB1 ADRA1B SP140 PCDH17 LCMT1 LTK APC MBOAT7 PRDX1 NDUFB9 ACE2 HADH TOMM22 DIABLO L3MBTL1 MGST2 STYK1 SPINT1 MAP3K2 TRPV3 BRSK2 FARSB TOMM70 SLC26A9 TGDS TM9SF2 GXYLT2 ABCF2 B4GALNT2 RPL5 OAS1 KCTD3 PSPH ADI1 UGT2B28 CA14 SLC18B1 PRMT5 CNDP2 ME1 SACM1L CXXC1 TMEM11 KDM5C ATR DRD5 SUV39H1 SMAD4 NME1 PRODH ARSK EPHA6 PTPRC HAGH ABCG2 PMVK SLC35A2 NT5C1A ITM2A PTPRU SIRT7 NOTCH2 NDST4 FXYD4 SNX19 PLD1 SAMM50 SLC44A3 AMT VCAM1 ENG HGSNAT PPAT B4GALNT3 CDS2 TAB3 RELN FAM151A CAMK2N1 RPS14 GAS6 SOD1 CEACAM4 SEZ6L UGT2B17 KCNA6 TIMM17B RPRML MRPL35 ABCC1 PLCL1 PPP1R3A PGGHG CHRNA6 BPHL OR51F1 CSNK2A2 MRPS24 BEST1 NPR1 SLC35A3 MRPL54 CXCL8 TDRD10 CD46 SPTLC1 GDA RPUSD4 LAG3 P2RX4 AOC2 APIP GRIK4 PRDX2 CDK14 ACOXL CNP KARS1 LIPG ECI2 WWOX CALY LIPE NDUFB10 NMNAT3 CYP26A1 PIP5K1B UQCC2 PILRA PRKDC NPC2 IVD CD96 MAPK4 HERC4 FCSK GTF3C4 COQ10A NLGN4X CCNY RPN1 ATP4B MAGT1 LAMP2 CCNB1 FN3K CDH15 PYCR2 CDC25A KCNH3 PPP1R1B NME5 SLC25A29 UBE2I CCNE1 TDRD1 DAGLA INPP5K SRPK1 ATF3 ST6GAL2 CACHD1 TTBK1 CDK12 TP53I3 DAB2IP POLG CERKL GP6 FA2H COQ5 CCNH CDK5R1 CLRN2 GP9 PRODH2 TIMM9 RPS27A MKNK2 ITGAL MYOCD KRT5 NGFR CTPS1 GPX6 CYP4F8 LRRC24 PFKM ABAT SCO1 OAT SLC13A4 MPP1 PTPRG PLA2G2E SLC46A2 PLA2G2F SLC25A24 LCLAT1 RPL10A RPH3A FAT3 PRIMA1 SLC47A2 UBE2M MANEAL PNKP BCAP31 HSD11B1 ETNK2 SLC22A14 SLC61A1 PHB2 ACO1 NOMO1 LIMK2 ACOT8 ATPAF1 THNSL2 TLN1 RBP4 ORAI2 CD4 CD22 UGDH GJA5 ATP6V1D EFNA1 ITGA4 SLC22A3 DUSP19 PLCD1 BCO1 RNF133 DDR1 TMEM223 PRRG1 LIPJ ARMH4 ABCA3 TIMM50 EZH2 MAN1A1 KAT2B SULT1C3 SLC66A1 ENPEP KAT6A GABRB1 HECTD2 HDAC6 ATP6V0B CHIA ABCC8 LYPD3 SFTPC SIRT3 FPGS LAX1 RHBDL2 PHF23 APOA4 CA9 RHAG CACNB4 SLC9A4 SDC1 ALDH6A1 LPIN3 ALPK1 CSPG5 RMND1 DHRS11 B4GALT1 ACER2 OGFOD2 PDP2 IRAK1 KNCN RPS6KA5 CYP2D6 GJB4 PCK2 CCK SHPK ASXL1 SLC11A2 CCND2 GALNTL6 CCT7 B3GALT5 CMTM6 SLC39A1 BLCAP HIGD1B EPHB2 TXNRD3 GALNT14 HHATL YES1 COX8A PHF13 CTPS2 NEK7 PHF12 RBP1 LNPEP FTCD PFKFB2 TPCN1 ADH6 COX7A2 TRPM2 MLH1 ARMCX3 UMOD CHD4 NARS1 ZFYVE28 MRRF BAK1 ATP6V1G1 CD200R1 KIAA0319 LPCAT1 MRE11 NRBP1 CBX4 KCTD16 MRPL52 SLC35B4 DLL3 NUAK2 GBE1 CLK3 ITGB2 GALNT17 HDGFL1 TACSTD2 GTPBP3 PHOSPHO2 NUDT1 CD99 GAPDH KL PLPP1 DCC COX17 PIKFYVE SELL LRRTM2 KCNJ1 SLCO4A1 PLCD3 APEX2 METTL6 GMPPA SCN3B DISP1 CYP27C1 AMFR SLC9A5 RYR3 KDM3B MRPL20 CD200R1L SUCLA2 TSKS MAP3K6 CHORDC1 SLC36A1 OR2AT4 PCYOX1 MEGF11 SULT6B1 TNFSF4 FCGR2B GET3 PTER PGLS PKD2L2 SLC6A6 FGR GLUL CDKN2C NDUFB7 ATM CHCHD7 FGF13 MOCS1 LEPR BHMT2 GRK1 NBN DCLK3 HMGCL LYG1 CLEC4M STK25 UGT2A3 SLC29A4 MAP2K7 DCLK2 DLST IL21R GPR180 ISCA1 ZCWPW2 B3GAT2 CALM1 IL2RA TMT1A CHRNB3 CLYBL MRPS30 CDK19 HPSE LRIG1 PSMA7 GPR137C CD28 L2HGDH NPC1L1 ZFP91 LIPT1 NPL GAL3ST4 DSC2 CDKN2A TBK1 NOX3 IL23R CHRM1 ITGA2B N4BP2 GFRA3 IBTK TAT NMNAT1 CXCL16 AVPR1A CHD2 ATP5F1E METTL13 ATP1A4 CDK5 MTTP KPNB1 TMEM47 SEMA7A AMPD3 NTHL1 SLC66A3 METTL3 MALT1 PITRM1 ASPG JAM2 LPAR4 SLC16A11 SLC7A13 CMTM4 SOX9 YPEL2 LRRN4 HPDL GREB1 GPD1L SLC25A43 CYP8B1 G6PC2 ENPP4 CDH16 BTLA AHCY PRKCH CEACAM16 TGFBR3 ARSI STARD10 SCN11A PDHA1 KCNJ11 STK17B PYDC1 B4GALT5 CBR4 CSNK2B ASXL3 CACNG6 ULK4 COX5A PTPRH CETP SLC44A4 ATP8B2 NAT10 KCTD13 GLS2 BCCIP GTF2H2 ZBED5 ATG7 MMAA EPX CKMT1A TSPAN32 CALM3 RNF5 FLT4 QRSL1 ALCAM C5 APOA1 CD47 ALG1 METTL18 PDCD1LG2 VPS4B KMT5C KCNK17 MICOS10 KDM5B GGT6 PI4KA LPAR3 PPT2 JADE1 CCNB2 NTM KITLG EXT1 PHB1 NME1-NME2 PGM5 CLDN24 HDAC2 CDH22 PLPPR2 NDUFA9 KHK LRTM1 EIF2AK1 MDFIC GSTK1 NDUFA5 PHYHIPL UPP1 LYZL4 LMLN ITM2B LRRC37A CHRFAM7A SPTLC2 TXNDC15 STAR GPI IMMT MPDU1 ING2 B3GNT5 RNF130 CLDN23 APOBEC3A ETFB CDC25C AIFM3 GPX3 YME1L1 STK31 SMN1 MLYCD TPX2 HDAC8 PAFAH1B1 CLIC4 PLCB3 AK7 ETFBKMT CDH26 ADCK1 LRP1B ENOSF1 UBE2F PCYT1B TIMM23 GH1 PROK1 QTRT1 AIFM1 CLCN7 GLDC FXYD5 EDA CYP26C1 OAZ2 CD74 NCEH1 SDHA PRP4K RAMP3 GABRQ DPEP2 TNFSF8 CCDC102B UST ATP5ME ARSJ COX7A2L SHISA2 ATP6V0E1 KCNV1 CHRND SLC8A3 GAS1 TYRO3 MAPKAPK2 CMTR2 TMC8 PKM CYP4F22 A1CF SCN2A CDH19 LTA EVC2 NAGS PRKAR1B TDRKH ACBD5 SFXN3 UGCG IP6K3 CERS1 MAP3K11 RPS6KL1 ACSF2 SCMH1 AASS LRRC37B CHIC2 ADIPOR1 TIMM10 PRTG AFAP1L2 PDE10A QTMAN NRN1L CD6 PYCR3 ST6GALNAC6 NLK TLR7 IP6K1 GALE SLC24A1 SLC2A11 COQ8A PLA2G10 DGUOK AKR1B15 CD300LG PRKCD SLC17A1 PHF1 PGLYRP1 CKMT1B NCK2 FMO2 CDKL1 GK PKHD1 MUCL1 THBD PI4K2B CLDN17 PXN RGCC SLC6A20 SPPL2B NALCN AMD1 URAD PPOX MEGF8 DHX29 CACNG8 HUNK RAB4B SLC12A8 SAE1 KDM5D NAALADL2 CERT1 HK2 SGMS1 DLG3 DHRS1 PLCXD2 MTA1 PGD SLC17A7 CATSPERG DARS1 BRPF3 CHD8 FPGT MBTPS1 MMP16 SLC5A3 FLVCR1 PCMTD2 UCN2 RPS15A ADSL ATP7B HS3ST2 FUCA2 ACOT9 GPD1 SGK1 CASS4 SLC25A2 EXOSC10 IL11RA RFK PKDCC MAT1A CDY2A GCH1 OXSR1 CYP1A2 DNAJC3 AGXT2 SLC25A33 ATP5MC2 ELOVL6 SLC40A1 ACSM5 GABRA3 C1QTNF2 CDIPT UGP2 PTCH1 ACAA2 GJB6 ALAS1 MPG GHITM ABCC12 ITGB3 PDP1 WHR1 HACL2 AAK1 GRM4 GALNT11 GPAT2 SLC35D1 SEMA6A CHRNA4 FMO5 SRPRA NEK8 FARS2 HDAC1 NAXE BACE1 SLC38A5 CDADC1 CD24 KCNA10 GRIN3A CD33 MDH1 ACOT11 CCNK ATP5MG RRP8 GALNT4 APEH MCOLN3 NAT14 CEP43 KMO CSNK1G2 KYAT1 HPD ITPR2 NCR3 L3MBTL2 NDUFA13 FADS2 TXK ZNF675 FGFR2 PIK3C2A ITGAV PAICS SOAT1 PREB COX6C PGAM1 PLK3 LRRC3B SLC10A6 COMT ITPA NOP2 GOLM2 PNLIPRP2 FCRL6 EI24 TGFBR2 TJP2 RIPK3 UCP1 VRK1 ITSN1 RAB11A PPM1E PIGR SHPRH LRFN3 AQP7 RAPGEF4 SCN1B CD79A ENO1 MTRF1 ATP5F1B NRGN ATP6V0C NAMPT PIGH CHST1 AMY2A BDH1 MUC15 IFNLR1 KCNQ2 ASAH1 LY9 DCTN1 GLB1L3 GMPS SMPD3 CLDN8 IGSF1 PRRG4 TRIM28 LYZL1 CBX6 DCLK1 KDM8 TMPRSS11B VDAC1 KIR2DS4 FKBP14 ST8SIA3 BRCA1 KCNJ15 BCKDHB FADS3 CNNM4 PRSS21 PLA2G15 NIM1K MAPK11 NDUFV1 PGAM4 CHSY3 PHF20 MAP3K20 AQP12B TKFC LRFN2 HMGCS2 ADGRV1 DHDDS SPN CYP2R1 PDE6A NGF ROBO3 IL6R DOHH SLC25A32 CCRL2 ADAM28 OR6C75 CPM FXYD3 GGT7 GPS2 APOF PDE8A IL1R1 ALG5 IFI27L1 HSPB1 GSTA5 IL4I1 GALNTL5 AKAP13 CHKA VRK3 NDUFC2 CACNA2D4 TARS1 CYP4B1 MAP4K3 KCNMB1 NRBP2 GMPR2 BCL2L13 IGSF9 DAPK3 CD40LG SLC35F5 NAA50 HACL1 SMNDC1 CDK13 SMARCA2 CHODL DNMT3B PKLR EFNA5 ACACA GOT2 BCAT1 MRPL58 KCNN1 ECHDC3 CD274 STK17A LDLRAD4 CD79B LRRC32 ST6GALNAC5 RAD54B PIK3R1 EPHA1 SLC25A52 NLRX1 ADH5 ATP23 IL6 WNK3 NTNG1 FZD10 ABCC4 SIRT6 CD320 AADACL2 CSF3R CD83 TNFSF12 KCTD9 FDXR ACADSB NEK4 BEST4 CRLS1 CCNA2 TMPRSS11A PRELID3B HAGHL ALDH5A1 KDM2B KIR2DL5B SLC16A1 SLC12A2 ERCC2 NDUFAB1 SLC10A2 SLC37A1 NT5DC2 MSMO1 SLC33A2 GRIA3 SLC35E2B CLCN3 ECEL1 FTSJ3 ISCU MCL1 PDE5A RIPOR3 GPNMB GCDH IFNAR1 B4GALT6 NT5C3A MBL2 SLC10A3 TMEM70 ABHD12 MARK2 NAT8 CCDC90B HSPB8 SBK3 GDPD3 JAG2 ACOT4 CNTN4 BRAF CRYZ LINGO2 POLR2F AXL CNGA4 GGT5 IDH3B MAGI3 CD300E EARS2 SLC12A6 BTN2A2 CRK CEACAM5 NETO1 CBX2 ALPK3 INPP5D KDM4B SLC7A4 RTP2 RILP SGCE NOS1 NEK3 MRPS16 PLCB2 GUCY2F CSNK1G3 TNRC18 CYP11B2 PTS TAF1L MYO3A COX6B2 NPDC1 SCARB1 PRPS2 MIX23 RUNX1 AKAP8L IL17RA ING5 GRIA2 DGAT2 APOBEC2 SPRED2 UGT2A1 PWWP2B DUSP10 MLKL SLC25A21 MAPK8IP2 PRKAB1 VARS1 SMYD4 CALR PDHA2 CCND1 PRMT3 NPRL2 PLPPR4 ABCD3 LYPLA2 NDUFA2 HVCN1 TECR CRAT LCTL CHCHD4 CADM3 PGK1 NHERF1 CYB5D1 APOB SLC35F6 TAF5 LAT ACSL4 CACNA1G ADAM30 AGPAT4 SLC9A1 IRAK2 SMARCE1 AFG3L2 IGSF11 LPIN1 ACER3 FAH COX8C KRTCAP3 CACNA1C HSD17B6 SLC25A44 SLC4A8 BMPR1B RBL1 GALNT10 SLC9A9 ACADM WARS1 FABP3 FXN PCBD1 DERA CA6 ADCY1 FXYD6 ALDOC FAM171B TCN2 ISYNA1 LIME1 RARS1 GPC3 MAL CES5A HSD17B13 MAP3K10 MS4A10 PKDREJ BRCA2 SYVN1 CLPX UGT2B7 RIOX2 CHIT1 KCNC1 TESK1 LRIG3 MRPL12 SPRED1 ADAM9 XBP1 PLPPR5 CAMK1D TLCD3A PDE1C DDAH1 CYB5R4 CYP11B1 PTGIS MRPS28 COX7B KCTD21 ERBB4 ATP6V1A MAP3K3 FUT3 PLK1 PNPLA1 LRGUK LPAR1 CNDP1 MAGI1 BCKDK PRPF31 CHI3L1 KIR2DS1 MAP4K4 SLC12A3 DHTKD1 NIPSNAP3A TRMT61B NDUFAF1 ANAPC2 PAM PBK CLSPN PHF19 GTPBP8 AGMAT FES KCNG4 SCCPDH MFRP RHOA CENPE COX7B2 SIRPA SLC6A7 KLRC4 PTPRZ1 ATP6V1E1 NAALAD2 P3H2 ANG PTPRD PLA2G4A FASTKD1 BPNT2 CCNT2 ADAM19 NUDT3 MTF2 CCNQ TICAM2 MTUS1 MTHFD2 CECR2 THAP12 RPS6KC1 CA11 MPO SLC6A1 KDSR CYP2S1 ESAM HCRT REEP2 VSIG4 CNGB3 CRLF2 RELT GRIN2C NCAM1 ATAD3B FAHD2B FZD8 ST8SIA6 MTIF2 DNER KCNK7 TDRD5 ITGB6 PHYKPL G2E3 KMT2E PCMTD1 CNPPD1 TNFRSF17 STK4 UQCR11 CEACAM19 GALNT2 LRPPRC CEACAM21 KLRF1 TNFRSF10C APCDD1 SULF1 NAT9 IYD IFNGR2 TOMM20 CDK4 FCRL5 MTG2 MYLK HIGD2A CHRNA9 HNMT KCNE1 ATP2A1 BIRC6 SLC4A5 WARS2 CLEC1B ALG6 SLC9C1 ALG13 PHYH HHLA2 GLT6D1 CYP20A1 STK11IP NTRK2 ADORA1 OPA1 EDA2R ECI1 MTX1 COMTD1 ALDH1L2 PRPS1L1 HLA-DOA DPEP1 GUCY1B1 KCNAB3 MKNK1 SLC43A3 SLITRK3 OGG1 CYYR1 ST3GAL1 PLCL2 SLC1A3 CHRNA7 ENGASE CMC1 INPP5E HS3ST4 SULT2A1 CLK2 KCNS3 DEGS2 SLC2A14 DUSP12 PKN1 ATP8A1 LILRB4 DLG2 PSMA3 MRM1 PTPRR MAK CARD11 UROD NOA1 NSUN2 CDK10 GNPDA2 KCNAB2 ENTPD3 CD36 SLC7A3 OR7E24 TUSC3 PDE1A NPC1 CERS2 AGPS PAOX DAPK1 LRP5 SNRPE GLS PADI3 PDSS1 ME2 CD7 SRXN1 SGF29 AKAP9 SV2A IL17RC CTNNB1 ABCB4 CD8A PAQR5 ALG10 CCT8 AKR1C3 ITGAD ASMTL BTD ITPR1 SFMBT2 PARP14 PARS2 PNPLA8 NUDT8 DOLK LALBA GLRX2 GALNT3 B4GALT4 PISD POLR2E TPD52L1 PIP5K1C LYRM1 HS6ST2 IDH2 GABRR3 SLC39A10 LILRB2 INPP4A DGKD TRPC7 PLA2G2C TAMM41 RTN4IP1 INMT LMBRD1 HINT2 CD177 TRAP1 B3GAT3 PTPN5 STK33 SNCA MLANA CLPTM1 IL18RAP KCND1 CCNO TAF1 HS6ST3 CHEK1 TARS3

Column: EMMM-13-e14351-s008.xlsx-Depleted_barcodes_in_IR_CR-Common_elements_in_CR_toto_IR_toto
Caption: Sorafenib resistance, and a total of 1,072 genes were identified (Appendix Fig S1E; Dataset **[Link]**)  Dataset EV2  Click here for additional data file
Genes (1226): PGLS PON3 MAPK8 IQGAP1 CALR ATR PCDH9 GNG3 TTYH1 AZIN1 BMPR1B CHI3L1 FKBP14 PHF12 SIRT6 PIP4K2B FPGT CEACAM19 SPRED1 SOD2 PAFAH1B1 BMPR1A FXYD4 CD40LG SUZ12 APOB CSNK2A2 NPC2 UGT2B4 PRKDC PDPN IFNAR1 EFNB1 VAV3 CCNL2 EIF2S1 RPS6KA2 PPA1 CALM1 TADA2A PRKCH DCLK2 SNX6 NACA GK2 GGPS1 PLA1A PTS ENPP1 SOD1 FLVCR1 ANPEP HSCB STK36 SLC9A1 PWWP2B OR51F1 IFITM3 TDRD1 STYK1 PON2 GAK APOF CYP26C1 ITGA4 LALBA RUNX1 PDHB PI4K2B NCEH1 KCNJ8 PRMT5 HLCS GPD1 TXNDC15 LDLR PDCD1LG2 FCGR2B KCNQ3 SLC4A2 MCUR1 SLC9A9 MRRF UGGT2 FZD10 PHF23 HIGD2A METTL2B SLC12A3 CARD11 CA7 RAF1 MTHFD2 ABCD1 KMO LILRA2 GNPAT CSPG5 GGT7 PKDCC TNFRSF18 PHYH SLC22A5 DPEP1 HLA-DQA1 ATP1B1 GLS2 COMTD1 CRYM TNKS2 THY1 CLEC4F LYRM2 RAPGEF1 SOAT1 SLC46A3 MYO3A ENHO GRPEL1 ATP4A DUSP1 DHDDS CA6 CACNA2D2 PGLYRP1 FRRS1 PRKAB1 HLA-DQB1 DLG4 CATSPERG ABCC12 TLR4 SLC4A5 TJP2 SLC6A20 AMD1 GUCY2F ECE1 MRPL28 FCRL6 KPNB1 NMRK1 TNRC18 CLDND2 PRKAR1B GLRX2 SLC12A6 SLC13A4 ALG9 FAM162A PLA2G3 SLC2A13 SRD5A2 KCTD21 ALG10 DNMT3B AMT EXT1 LIPE DNMT1 PRMT7 SLC2A10 TMC8 NINJ2 TSSK4 BAK1 RBP4 AKR1B15 ULK3 NAT10 PLD1 TBK1 NMNAT1 MVD SELL HPDL NIPSNAP3A EPHA5 IDI2 RYR3 MSH6 B3GNT5 TAT DEGS2 GCK VCAM1 XBP1 SLC39A1 CD69 PHF5A CHST9 STK3 CHCHD3 CCDC136 OXSR1 AKAP8 GDPD3 PTPRA PSMA6 ROCK1 BLOC1S1 RIPK3 PLK3 CBX4 DCBLD1 CDK12 ATP1A4 P2RX7 CSMD1 ALDH5A1 ABCD2 CERS2 CBX2 CHST1 SGF29 GABRB3 PCYOX1 GP9 CYP2W1 PCDH1 MALT1 ABHD13 MAK MAT1A GSTK1 GAPDH CHODL IL17RA CACNG1 CDIPT ATPAF1 GPR107 MTG2 DPYD TNFRSF10A SLC10A2 SLC38A5 GPI PRSS21 EDEM1 NAXE PKM NRSN2 GXYLT2 F11R COX6C KCTD18 EPHB3 ABAT CAMKV CSF1R HHLA2 MAN1A1 POFUT3 PHF19 EARS2 LMBRD2 GLT6D1 FAH CBX5 CHD4 SRM FUT3 LYG1 MICU2 DAO FITM2 CLRN2 MAPK4 WWTR1 DGKD BTN3A3 SLC25A29 TMEM11 SPINT1 CCRL2 PRTG SCN11A IL22RA1 GJB4 LIPJ ITM2B MPL ADAM19 KCNMB1 LTA4H PIK3R2 CLDN23 ACYP2 TGFB3 KMT2E ABCC11 TMT1A MAP3K2 ATP5MG OGFOD2 TRPM5 CAMK1G SOCS1 LAT POLR2F UPB1 SMARCA2 TAF1 MRM1 MLANA SLC25A2 PYDC1 FCSK CABLES2 GPD2 SLC6A1 THNSL2 MTX1 IHH INPP5E NT5C2 KCNN1 ATP13A4 CYP51A1 CHST4 NDUFA13 CYP26A1 LOC102724197 RFK CDY2A PTPRR LRGUK NUDT17 ZBED5 TFB1M AVL9 RUVBL2 CAMK2N2 NDUFS2 CD46 CLDN24 KCTD16 ANKRD26 PCBD1 LYPD3 SLC10A6 CMTM6 ECEL1 NDUFB9 APOE UQCR10 SPAM1 ACADS PRIMA1 HS6ST3 ARSJ IL1R1 UPP1 CNDP2 HSD11B2 TLR7 RPS27A MRPS30 PSMA1 GSTO1 TUSC3 TMPRSS11A WNT5A LMTK1 VLDLR PHB2 SACM1L KCNK16 CYP2D6 FASTKD1 AFAP1L2 CCND1 RTN4IP1 SLC2A14 PARP14 LPAR4 L1CAM H6PD IDH2 AGPAT2 KCTD9 PGAM4 CACNG6 LY6E CCK ABCF1 FCER2 MYLK THAP12 SLC16A14 PAQR5 ACACA CDH11 CD22 SLC9A4 CLP1 IRAK4 PRDX1 MFRP PDE4A ACADL UBA7 GSTO2 ATP8B2 PIGR KL HPSE ITGAE CTNNB1 PIGH ATP6V1D CD70 GUK1 ECHDC2 MAGT1 HSD17B6 PSMA7 ALPK1 NETO1 GAS1 GPR137C HSD11B1 NEK6 NUP210L PREB LATS2 ADGRV1 CEACAM20 MEGF11 NUDT15 SHH OCIAD1 HSPA9 TRPM2 FA2H IL21R PHRF1 SBK3 TLCD3A VPS4B SLC12A8 AKAP8L ATP6V0C HOGA1 PGD DNAJC11 MPV17L2 ACOT8 FYN MFSD11 ABCC4 NALCN NRBP1 MRPS35 CASS4 ABO BRCA1 ADAM7 NDUFB7 SLC35A3 RPS6KC1 IMMT NHERF1 SCN2A GOT2 KCTD19 ACADSB NDUFA10 RGCC ULK4 RIOX2 FMO2 CD7 CLCN7 NME1-NME2 ALAS1 AHCY HPSE2 PDP1 MPO SLC35B4 HAT1 LRRC4 PIKFYVE TPH2 PSEN2 MOB1B STEAP2 MAP4K4 PPIP5K2 TOMM34 IGSF11 NPRL2 SLC7A1 CHCHD4 IGFBP1 PAICS PSMB2 CD96 TLN1 JTB L3MBTL2 CHIA ABHD3 LRFN2 MANBA KIR2DL3 MTERF1 CEP43 GHITM PGGHG BCL10 SLC5A2 SLC25A5 CHIT1 GUCY1A1 PFKM AKAP5 MINPP1 PTPRC PACSIN2 APCDD1 IL2RA TRAF4 GALNS CLDN8 ECHDC3 HERC2 NOMO2 SULT1C3 FGFR4 SLC25A52 PPCS ALG6 CASP3 CDON KCND1 TDG KCNA10 PPM1E SLC33A2 HYAL1 CEACAM7 STK4 CXCL8 ATP6V1E1 CACNA1C EDF1 ITGAX RAB4B CLK2 ACSF2 SRPK3 SLC39A10 SPPL2B GALC UBC DPEP2 SIGLEC12 SKP2 NLN BIRC6 SLCO4A1 GALNTL5 PRDM10 MAGI1 B4GALT7 EPHB4 PDE8B ITGAL NPR2 ST6GALNAC6 P2RX3 MYORG BDH1 CLPX PFKFB2 KNCN BPNT2 GGT5 MAP3K10 OPA3 PIM1 RAD54L2 AADACL2 SDK2 PI4KA CD3D MTUS1 CDH16 PRRG1 MUCL3 HAGH SLC34A2 SPRY4 NDUFC2 NCR3 CCNB1 METTL17 B4GALT5 LPIN3 PHYHIPL DDR1 CACNA1F LCTL ATAD3B TMEM223 SDC3 DDX28 PRODH2 KRAS SLC2A11 NOTCH2 CDK5R1 PTPRB CACNG8 RHBDD1 CYP4B1 FDXACB1 KCTD13 IPMK MUSK NSUN2 CCNB2 SMPD1 TOMM70 NGFR GLB1L3 SLC25A12 IBTK ALDH1L2 SYT14 GLB1L SLC1A1 CEPT1 DSC3 STARD10 UGDH ENDOG RYK KCTD15 PDE7B SLC25A44 ADHFE1 FAM171B WARS2 CRYZ MTFMT LIPA WHR1 MAPK9 SPTLC2 TSPAN32 SLC37A1 HHATL UGT2A3 ACSM2A CBS MMP17 CACNA2D4 LYZL1 PRRG2 SAMM50 MAP2K7 KDM5C GRIN3A CHCHD7 AIRE KCNE3 PDE6A PLCB2 RTP2 GLT8D1 TNFSF4 CYP4F22 MED14 SOAT2 SULF1 SFMBT2 NAGS PPP2R1A MKNK2 ZBTB17 SLC16A1 SLC9A7 UBE2I LYPLA2 AVPR1A SMYD4 BTD SMPDL3B CCT7 CERS1 REEP2 CYP21A2 LMLN MTA2 B4GALT1 CA14 SMAD4 SLCO1B1 KCNJ15 GALNT4 CRAT BCO1 SLC4A8 PRKCD HCRT INMT AOC3 MTA1 KCNE1 RIOK1 HS3ST3A1 CHP1 PPP1R1B GRK4 MOXD1 CAT NOS1 HMGCS2 TATDN3 HDAC6 SLC8A3 TRIO CDK6 DAGLA SLC9A5 MUTYH CAV1 NKAIN3 SLC22A3 CDKN2C CLN8 HSD17B13 HMOX1 CCNE1 DLST EGFR CDH22 PCDH17 HASPIN GLRA1 FPGS UGT1A8 CYYR1 MRPL55 PRKRA LTA SPAG9 TSPAN7 GNPDA2 PILRB AIFM3 TRMT2B RAB11B CADM3 GK CCNT2 TST PGLYRP4 MANEAL GLT1D1 CTNS CLYBL TCN2 NEK8 KIR2DL2 ITPR2 CTPS2 HDAC3 MRPL42 ENO3 PHB1 FCGRT SLC35A2 QRSL1 SUV39H1 CNGA4 CDK14 LPCAT1 LPAR1 PDE11A GPC3 TIMM10 SULT1B1 YME1L1 ECI1 ACOT4 MSMO1 NRN1L TBCK SLC26A9 UMOD FES SLC6A3 CBR4 GPX6 NDUFB8 NEDD4 ATP4B APOA1 PLA2G4A AGPS NAA35 CHST6 FZD8 LIPT2 KDM6B PDE1C GLYR1 JPH3 KCNA4 MYOF CLDN2 TRPM1 SLC44A3 MUC4 SLC25A21 ALK TXK ASRGL1 CLDN14 CHEK1 HCK PCYT1B SLC15A3 TOMM22 MAP3K20 OXSM ATP6V1A GTPBP3 SLC12A1 PRP4K IGF2R LTK SMPD3 DOLK ATP5ME ATP23 ZAP70 PRRG4 CMTM4 MTF2 CCNH TSSK6 TRPC7 NDUFAF1 ST3GAL1 EPHA1 PLXNB1 CA11 RAPGEF4 HAGHL JADE1 IP6K1 SLC7A3 LDHA LIMK2 GCNT1 MTRF1 ARSF PGM5 OR6C74 MAVS LPGAT1 ADCK5 PHGDH QTRT1 CD47 TIMCC ST6GALNAC5 STARD4 EPGN SATL1 TAF1L BORCS7 CACNA1B GPNMB EVC2 ST8SIA6 PTPRD METTL5 CAD FUCA2 IDS TDRD5 DVL1 PHYKPL RAD50 SLC25A51 SMNDC1 RAET1E CCNK DMAP1 ANG HDAC8 GMFG CDH26 ADAM2 SLC35E3 DCHS1 NDUFA2 CCNB3 CHKA B3GALNT1 C5 GUCY1B1 ALS2 CD28 RMND1 PPP1R3A HK2 FXYD6 GLDC ACSM2B IP6K3 HECTD2 TARS3 MOCS1 PRKCA GALNT14 OGG1 IYD EDA TH NAA50 NAT8 SLC36A1 ARSI NFS1 SLC12A5 CYP46A1 NEK7 TSPO RMDN3 TRPV3 EDAR CEACAM4 MCAT OGT PYCR3 CDK8 COX7B2 KCNJ1 GRHPR IGSF1 SDHA FLT4 FADS3 LPIN1 BLCAP SLC6A7 DSC2 FGFR2 KDM5A HDDC2 SRD5A3 GGT1 CCNG1 LYZL6 POLR2E POLR2A ASPG CSF2RA CDS2 YPEL2 NDUFA11 ALDOA TIMM23 SNRPE NAALADL2 ATP6V1B2 PTTG1IP HACL1 GGT6 PTPRZ1 CDH5 HSPB1 TRMT61A MEGF10 TARS1 CSF2RB BLVRA AOC2 IL23R HUWE1 CHD1 CHD2 GLUD1 MBD5 SLC6A16 STK17A PLCB3 FTCD PRPF31 SPN EBPL MLLT1 CCDC90B KCNN4 CD79B PDCD4 PLCL2 MERTK IL4R SLC6A12 AGER PRPS1L1 CDH19 EPHA2 SLC30A4 AKR7A2 NME5 ATP6V1G1 MGLL CERKL STK25 CHORDC1 ENPP7 TENM1 CHST13 FCGR2A RPL5 CLEC4G GSK3A ERBB2 DCTN1 STK11IP PSTK RPL10A LMNA PRKAG1 SCNN1D SLC12A2 PAQR8 VAMP7 LRRTM2 RAB11A ADCY1 LAIR1 PARP1 ITGA2B PCDH18 CYP2F1 SULT6B1 NDUFV2 KAT6A METTL18 COX8C AQP7 HADH MBOAT7 PAH EPHA3 NDUFS8 TNFRSF10C NT5C3A NPR1 EFNB3 ELOVL3 TET2 GLB1 CRK ING4 GCKR ACOXL STK32B AMY2B CDK20 GLB1L2 CDK4 CA9 CDKL1 RHOT2 TNFRSF11A PLCD3 PRMT3 MTIF2 BCL2 ENO1 ATP6AP1 ADIPOQ CNIH3 KYAT1 PILRA THBD BCR B3GALT5 DDAH1 CDK13 TACSTD2 GBA1 ELOVL7 NUDT13 TAF5 MRPL30 GBE1 AMDHD1 PIK3CB PIK3C2G CACNA1G MAPK1 KCNS3 PTPRH SRPK1 PIGQ RNF130 MCL1 CCNO OR10A2 COMT MYLK4 EXOSC10 BHMT2 LARGE1 ALKBH2 ATP6V1G3 COL25A1 DGAT1 KARS1 CYP2S1 AMPD3 GALNT17 MIX23 APC CNTNAP4 ACOT7 NME2 ABCC8 VDAC1 FN3K TMEM47 NMNAT3 LRIG3 ADIPOR1 IL17RE GRIA2 VRK3 PKN1 ASXL3 CDH15 AADACL3 XYLT2 GLOD4 MAN2B1 MGST2 BEST1 PRELID1 TPH1 TKFC CHRNB3 ULK2 PDE1A PRDX2 PTPRT ATP6V1H CLDN16 ABCB5 NDUFS5 IFI27L1 CAMK2N1 GAP43 LPAR3 TECR METTL6 FTSJ3 MKNK1 CD24 RPS6KB1 PLCL1 OR7E24 PSMA3 SLC35E2B PSMB6 SLC35F5 BTNL3 RPL30 VRK1 PLCXD2 NME7 OXCT2 ATP2A1 NDUFAF4 ABCB7 DOK7 ACOT9 ROBO1 N4BP2 TSPAN8 PLPPR5 CDADC1 MRPL54 ARMH4 COQ3 ABL2 RPS6KL1 SLC7A13 IK SV2A DUSP2 RPS14 TICAM2 TRPV4 GSTA1 APEX2 IFNLR1 GRIN2B MBL2 LIPT1 METTL3 ENPP6 FGR PSMB4 PFKL MMUT SLC30A3 CKMT1B CEACAM16 FCMR SCLY HLA-DOA SLC66A1 NUDT18 VSIR
